Source: Rummagene, which extracts columns of genes from supplementary tables. Genes are given as human symbols even where the study used another organism, and not in the table's order.

Genes (1944): EHBP1 CD2AP AHNAK NPIPB13 TAF1A ZNF420 CENPA VWC2L NCBP2AS2 BCAT1 LTBR ATOX1 ARMH2 ARHGEF35 AAMP TIA1 B4GALT2 ERCC5 ZNF136 GALNS TRIP10 GPALPP1 ZFP64 EEF1AKMT3 ZNF280C ZSCAN29 SLC3A2 CREB1 C2orf72 TMEM209 UBP1 NOC4L AGAP5 CYB561A3 SAFB2 TMEM54 KPNA5 PRR22 OGFOD3 TIPRL SNW1 SYNCRIP CARNS1 TSPAN4 CORO1C CHAMP1 ABRAXAS2 RALGAPA2 ZNF814 DCTN5 VPS4A GET3 HNRNPR JDP2 ANKRD11 ST6GALNAC5 NEMF NSUN6 SLC20A1 FAM185A SRP19 BAK1 PMFBP1 IFI27 RAB28 ZFP2 CSRNP3 FBXL19 SIRAL1 CETN3 ATAT1 ZNF670 STARD9 SS18L2 ISCU ZBTB5 ADAM32 CA5B ATXN2L PANO1 PNPLA7 KLC4 FKBP5 COL28A1 WBP2NL DZIP1 TCEAL9 P4HA3 FBXO48 LYPLA1 KNOP1 ZNF460 COMMD7 DDX27 ITPRIPL1 RNF113A POP4 OAT POMP SLITRK5 EIF2B4 NSD3 RAB40A TCF25 MDM4 DNAJC22 CCDC25 ZNF711 WBP11 TMEM120A ZNF658 PTPDC1 SPG21 ANO6 HSP90AA1 HIRIP3 PSPH IMMT DDX23 PFKM UPF2 LRRC4 ZNG1B TNFSF13 HVCN1 CLPX ING3 AARS2 ERAL1 UBAP2L MRPS21 MTIF2 BRD2 ADAM33 CYP26A1 RBM48 TTC36 NXF1 TTC23 CEP89 HSP90AB1 CERS5 SFPQ EXOC6B PLCB3 ABCC1 RPL39L DNAJC7 SNRPA COX5A UBE2J2 EZH1 SNX21 GTPBP6 MLLT11 SLC9B2 SUPT5H ZNF7 NXF2 NLGN3 PEX2 TRIM24 FAM89B MAP3K7 NRBP1 ZNF398 TEDC2 PYGB RPS6KB1 SLC33A1 VCAM1 SLC37A3 TBC1D8B GNB1 MS4A5 REXO4 RABGGTB ZNF566 CFDP1 FAM50A TCOF1 SLC22A4 BNIP3L PPP2R5D ZNF479 ZNF530 SEMA4B CTTNBP2NL MYADML2 IL15 CNBD2 ACAA1 B3GNT6 PPP2R3A TXNDC11 GALNT1 PLEKHM2 NSUN4 GPSM3 FAR1 TMUB1 KRR1 RAB20 XRCC1 CDH6 RSL1D1 METRNL GLT1D1 RPP21 GRTP1 DNAJC8 FKBP4 EIF4EBP2 CREBL2 RPRD1A TBC1D16 ZNF433 EPHX4 TUBGCP5 POU3F3 LARP4 FAM209B CNTRL CLDN19 HPRT1 FASTKD4 ATRIP GAPDHS CANT1 CD109 PDCD11 JAK2 ZNF346 TBC1D9B POLG2 ZNF846 YPEL4 PFKL ZNF775 XIAP MEN1 PPIG FOXRED2 LURAP1 GGNBP2 BORCS8 S1PR5 PROM1 MDFIC2 FPGT SIRT1 SH3BGR SMARCC2 CTCF FAM171A1 FLT3 SHCBP1L HYAL1 YLPM1 EIF3D NRDC NLRX1 GDF11 CZIB FRG1 FBRSL1 CHD1 ERICH5 FAM78A ZNF713 DISP3 WDR1 CNOT4 CFL2 TMEM39B IRAK4 SLC6A4 LMOD3 ZCCHC10 ATP5F1B PPT2 CBLN4 SEC22C CNIH4 ATXN7L2 KCNMB3 CTDP1 TMEM63B TYW1 SLC12A9 ZNF527 FUNDC2 NTPCR USP14 PNPLA6 MRPL16 NAT10 CCDC190 CLN3 RENBP SRRT PLAAT5 PCDHGB6 ARSB EIF2S2 CADM4 TMBIM4 EIF2B2 NUCB2 ALG6 ORMDL1 SLC25A5 STAT3 MMACHC ING4 DNAAF2 FADS2 SPESP1 MASP2 KLK14 ZNF789 HMGXB4 KIAA0586 RIOK1 TMF1 MVK ZSCAN1 CIAO2A SMARCAD1 MTFP1 SPDYE5 G6PC3 ZFTRAF1 PRPF38B WDR37 ACAT2 TGIF2 ECI2 LASP1 KHNYN MTREX SMCO1 WDCP CINP CASP3 SPATA33 TEX261 CASKIN2 SCFD1 DVL3 STEAP1 WBP4 ARPC5L NUS1 HGD SERP2 PNPT1 RAB43 DESI2 WDR47 PPCDC PSMD1 MTX1 DPYSL3 CCAR2 XPO1 UHRF2 TK2 HSF5 ZKSCAN7 SDC1 MNX1 BAZ2B ARMC10 ZNF654 ZKSCAN5 SEC11A GCSAML AKT1 BUD31 BDP1 TBC1D10C COA1 COG1 KANTR DOK6 RALGDS TMEM126A LOXL1 ACAA2 PSMD8 GPATCH4 RNF185 MEOX1 CCNL1 TBL2 RB1 GEMIN4 PCGF6 ETFDH ASB6 LMAN2L NMUR2 SMAD6 GLB1 NANS THAP12 SGMS2 FBXO21 ZNF614 TLCD3A PGBD4 WASF2 RARRES1 PRR13 PGLS CR1L MELTF MTO1 CYGB SLC8B1 TMEM187 C20orf204 PAM16 PLD3 RBM28 ZNF114 CSAD SLC5A12 RNF170 NADSYN1 ADISSP SUDS3 CSE1L CWC15 ANO7 SURF6 ACAD11 SCAF11 TIMM10B RAB5A SCARF2 OMD FOXC1 RPUSD2 CCDC127 RUSC1 BCL10 VWA8 TSG101 PICK1 PDCD7 TMEM244 BCAR3 POLR2J2 EHMT2 NFIC IKBKE ZC3HC1 EPHX3 DDX20 CBX1 IRF2BP2 PRSS54 ZDHHC15 ZNF358 TRAIP LRRC34 COL23A1 OSER1 COX7B GNAT3 OXSM AP5S1 LSM12 ISY1 ARL4A ZNF414 GCH1 PANK4 LDLR USP51 GNA13 SMN2 CCDC51 ATP5MC1 USP48 C19orf12 VPS39 LRRCC1 ELF4 ATAD2B MED7 ARMCX1 EIF3E CKLF ZC3H15 NT5M PAIP2 NPRL2 DNAJB12 SDHD SEC16A CXCL12 LATS1 SREK1 CREBRF ATG4D ARL13B ZNF34 FBXL5 CSDC2 UTP4 CAND1 LIME1 AREL1 SLC25A30 CHADL FNBP1L TRIM5 SLC4A7 CNTROB ZNF169 CCDC77 ZMAT1 TIMM9 FNBP1 TTC4 EIF4ENIF1 TOLLIP ZNF799 RAB5IF CLCN4 HNRNPK SLFN12L SCAF1 ZNG1A NUDT4 ATG3 TTLL1 PHF14 HSP90B1 MDN1 UTP23 BMP6 INPP5B MRPL46 USP39 TRPM4 EML4 QRICH1 ZBTB8B ZNF764 REXO2 GNL3 ZMYM1 RAD1 TBATA INTS9 CUL7 UPF3A LRPPRC CPA3 AMOT LACTB2 PSME4 MKRN2OS PRKCI AFMID RET GPBP1 ALX3 TRIM11 LRTM3 DGCR2 CHAD MRPL20 STARD7 CHRNB3 DYNC1H1 INTS6L ADAMTS3 ITGB1 UBAP2 SARNP GNLY MORF4L2 TWSG1 SLMAP ZC3H6 GATD1 DUSP18 RESF1 SMAP1 JADE3 LRRC69 FGF2 SUMO1 LBH ELL SMPD4 SETDB1 METTL27 LTB4R IL23R VPS36 MICALL1 SS18L1 MYCBP FHOD1 ST3GAL3 MARK3 SIRT6 NSMCE1 LHPP TMEM52 LHX6 COPS7A ARMC7 BTAF1 TMEM53 SIRT7 OCIAD1 ZNF676 RND1 SLC35E1 KLHL24 SREBF2 CEP162 WDR70 OR2A42 SLC9C1 ZNF121 COMMD10 GOLGA6L4 ADAT3 GUCA1B ANKRD7 B2M CHRNB1 COQ2 CCDC28B ERMAP PCDHB9 RBM44 SYCP2 XPA TPM3 ATP5PO ACER3 PSMD3 SPICE1 MBD5 PPA1 FAM228A LTA4H KLHDC3 MRPL34 VPS52 GPR137 FAM133B CBR4 ZNF66 GLIPR1L2 SUCLA2 ARFIP1 GPATCH1 ATXN3 PAQR7 MMAB RNASEH2B LRRC63 BRAT1 NMRAL1 PCTP NUCB1 KDM6B RASA4B SMIM10L2A SPACA6 ZNF384 DUSP14 HCN4 ANKRD12 RNF130 FARSA SART3 ASF1A PCED1A ARFGAP1 SLC25A42 C20orf96 MPZL1 UPP2 GDPD3 ABI3BP ARF3 LTBP4 POLRMT TWIST1 DHX34 ZNF587 TASOR WHR1 UBALD2 YAE1 PRP4K ZNF90 ERCC8 NFKBIE RBM12 NRBP2 FLII AGO4 NFS1 NICN1 NLGN2 CD80 ZNF429 PRORP TMEM70 USP42 ZNF609 KIT ADPGK ZNF750 ACOT13 ZNF579 NIPA2 CES3 ASCC3 VCPIP1 SVEP1 MAP1LC3B ADIRF JPT1 SLC22A24 POLR3D EHD2 ZNF680 TSSK6 ZKSCAN2 ZBTB34 TRUB2 EFEMP1 HOMEZ HECTD1 BLTP2 EXD2 TFIP11 FBXO41 MAD2L1BP ARL11 TLNRD1 PMS2 COL25A1 RGS17 ZNF543 NOL10 HNRNPU UBE2D2 CDH24 TMEM223 KIAA1328 XG CDPF1 DCAF12 MAMLD1 SLC22A11 POLR1C POFUT3 TSPAN8 SRSF11 TPTE2 SLC47A1 ZC3HAV1 ZNF721 NBPF12 USP1 DNMT1 EIF3G SAMD8 TNRC6C PCDHGB7 ZBED1 SLC60A1 MYO19 PPP2R1A PCDHGC4 SMARCA4 ACAD9 THBS1 FLVCR1 HAUS2 HNRNPC ATRX PCDHA5 EIF4G3 NDUFS1 EYS TAF1B UCHL5 ZCCHC3 RAB13 ZNF565 CREBZF ABHD17A EXOSC6 TSPYL2 POLR1B ZNF468 TRAF2 ZFC3H1 C5orf46 UNG PA2G4 CRYGN LINGO3 ATL2 SHPRH SRR ODR4 DEMA1 AGBL5 GARIN2 DCST2 PDZK1 TAF1D LY9 TAB2 GOLGA2 USP50 TPR TRMT2B GART HSD17B8 HNRNPUL2 WDR31 CCDC47 MTSS2 ITPRIPL2 B9D2 IDH3B SPAG9 EMC10 SLC4A2 MTCL2 TMEM38B PLEKHH3 BRF1 TRPM7 C19orf47 GCFC2 EEF1AKMT1 RNF145 ZNF583 ANKRD40 TTC28 KDM5A SDK2 GTF2F2 USP13 FAM9C CAVIN2 YTHDC1 MCM6 HTATSF1 SEC22B ABCA8 CNRIP1 ZNF14 ZNF200 APLNR VEGFA ESYT2 SORBS1 CA11 HMGB1 ALLC EIF5B TIMM23 TRA2B GCM1 EGFL8 EEF1D ENTR1 DLG4 SEC62 DIABLO DEPTOR ANKRD2 ANAPC7 YY1AP1 ZNF234 RO60 VPS45 CEP63 CDC5L TMEM267 NFKBID KIF16B RAP1GDS1 SNX13 ANKRD9 MSTO1 SNX14 GOLGB1 UNC45A PGD ADRM1 POLK LRRC8A MKX ZNF567 C18orf32 DDX18 KGD4 CAST PNISR TTLL3 ZNF675 PARP16 HADHB GOLPH3L SLC44A4 RAB22A EPC2 ZP3 RGPD6 TTYH3 HAAO CWF19L2 PBDC1 EPHB4 TNRC18 DDTL ZSCAN18 SCAF4 CCDC107 ZNF124 MAPDA COA4 TAOK1 TIMM29 PHLPP2 INSL6 SMIM17 RBMS2 CDC42 ZNF714 KIAA0232 ZNF613 ATF3 PARP1 GON4L R3HDM2 NAIF1 AP4S1 SLC25A12 TMOD3 PSMB5 HEMK1 DACT3 TBC1D12 ADAMTS5 RHOG UBL7 DCTPP1 FHL3 GPS2 VWA5A TUBA4A ZNF70 AQP1 TSLIG3C ZNF205 NPEPL1 ZNF738 TAF5 CYP20A1 MRPS11 ACP5 ZNF554 TRIM22 TRIM66 CTU1 IWS1 SERPINE3 ABCB8 TAF7 MXRA8 NOP58 CASP8AP2 MRPL3 SLX4 BNIP1 NES PLSCR1 TRA2A ZDHHC19 NUB1 EMD PYGM DDX10 CYB5D2 SLC25A23 S100PBP DAPK3 PHF23 WDR4 ZCCHC9 PARL PSMC4 MTF2 GNL3L DZIP3 MRPL42 CBX3 NMT1 BCLAF3 TEKTIP1 GPC2 TAF6 POMGNT1 RINL CEP290 CEP170 GMPS LY6G5B CILP AP4E1 CLEC2D LYRM9 COL5A1 KLHL20 ANAPC2 BMP5 VIT RPS27L ESYT1 NKAP TGFBR3 CDC42SE2 CCND3 BIVM BHLHE40 NUDT19 PDIA5 OPHN1 TTC1 ATL3 AP2A1 MIGA2 PFDN1 DLG3 ZNF155 IL27RA SAYSD1 CEACAM19 GPR160 RTF1 ST3GAL2 PELP1 GALK1 ARSK LSM14B TRAPPC11 HHIP RMP24 CDC6 ZFP41 LRRC4B ZNF512B BRD8 ZSWIM9 SLC4A1AP STRA6 NDUFS2 PLCG1 TCP10L PER2 MVD ZRANB3 DIRAS1 KLB FSHR HLCS R3HCC1 FAAP100 ADK EIF3C TP53RK SUMO2 ZSCAN22 BAP1 TMEM43 A1CF AOX1 CTPS1 USP8 SESN2 NUTM2G ZNF324 PIBF1 MYH7B IFI44L GIMAP1 TXLNG TM2D1 PRPF6 ZNF442 MAP7D3 KATNAL1 ZNF410 TLE2 ACOT8 ZNF283 MAEA NDUFV3 PLPBP NRDE2 TMEM65 KPTN AP4B1 WDR3 ATG10 SUCLG1 SCRN3 REST NOP56 VEZT SERTAD2 VASN ZUP1 FBXO39 DDOST RETSAT KIAA0753 SERTAD1 TFAP4 ROMO1 RBM18 RAD51C ARHGAP20 POMGNT2 HDX LRFN3 TRIM29 SMIM26 UTS2 PDE6C GPR78 ASH2L MAPK3 GRB2 FOS FLAD1 ISG15 VKORC1 PUM1 POLR2D PLXNA3 FTSJ3 SMAD7 APPL1 PON1 ZBED8 ATOSB MGP EFCAB7 NTAN1 NEK4 SEC63 ZNF578 MT-ND5 SHLD1 PABPC1L RIPPLY3 ASB13 PGS1 BCLAF1 MAFB LAP3 PCYT1B KRTAP5-9 PXMP2 UBE2V2 ZRSR2 JAGN1 DPF2 RHBDL1 DUSP3 STXBP2 TRMT13 ARHGAP28 PCNT PSMD11 SERBP1 NAXD DTX4 MTPN EVPLL RBBP6 RNF208 CGA COIL SLBP M6PR ANKUB1 MRPL41 TRIM38 EML2 COL8A2 SLC25A17 BEX3 NISCH SREK1IP1 KLHDC9 ELP6 CHMP3 ALDH18A1 PURG ACVR1B KCTD6 ALDH16A1 SASH1 MAP4K1 CMPK2 ZNF783 DCHS1 GRIP2 NFATC1 SIRT3 BEND3 ZBTB9 RHBG ZRANB2 SLC27A5 PIWIL2 HSPA5 DNAJC17 HACL1 TDRD5 MRLN CBR3 DSC2 HSPA1L MIER1 PPP1R3F CEP57 TTBK2 ARFRP1 CRLF2 P3H3 ARF6 LRCH2 MAPK6 SACK1E UBE2Z PHF20 MEGF11 SETD1A NTHL1 TOR1AIP1 BTBD2 RAD54B ANXA2R GDPD4 ERP44 SLC25A24 LRRC42 ZNF780B TTPA TOX4 REV1 USP25 TRIM34 PDE4A ZNF786 ZNF880 METTL1 IL17RC NCR3LG1 CDKL3 RFC2 M1AP DPP9 RIDA IRF2BPL WDR33 PRKCSH BAZ2A EDIL3 RHCG TMEM11 EXOSC5 ITPA HOXB3 AARSD1 MADCAM1 POLR3E NR2F2 ZNF320 CDH9 SDE2 SPOUT1 MED29 TAF9B COPG2 PARP4 CHTOP SLC25A3 KMT2B POC1B PUS10 SYNDIG1 CLP1 SLC4A1 SEMA4G TSLIG1 USP22 SET SLC4A5 MACO1 TMCO1 ISCA1 DECR1 CMTM3 SMARCC1 CASTOR2 FAM217B ZNF43 DAD1 ZNF256 PPRC1 SYT15 AS3MT TAF6L MYD88 ENOSF1 FGFR4 ANKRD52 SRPRB ZNF425 EIF3A CYSLTR1 PUS1 THOC2 PRKRA WDR11 HMGN4 XAB2 VCF2 NDST4 SH3GL1 SHFL ANTXR1 ZNF232 DMPK NIPAL2 MYO18B IK ERFL BIN1 KIAA1614 ZDHHC7 NPIPB3 HAUS6 BAG5 VPS16 ECHS1 GP1BB FTSJ1 CDAN1 SYTL4 CCDC112 FRMD8 TMEM222 LARP4B C19orf44 MIOS SLC9D1 SLC25A16 NEK3 TTK GDF6 TMEM50B MPV17L ZSWIM3 ESM1 RPAP1 PRPF4 INPP1 GUF1 BHLHE22 PNN SPATS2 TRPV1 DRG2 PHF12 APEX1 EVA1A TEFM SYPL1 ZBTB44 ECH1 PAXBP1 STRN4 UTP18 TMEM88 COPZ2 SNX15 AIMP2 IL13RA1 CCDC120 TXNRD2 RAB40B TADA2B SNTB2 ATG4C MRPS23 VIRMA DHX30 MLH1 METAP2 ABCF1 AVEN ERN1 UMPS SURF1 RFX5 BAG4 GYPE UBTD2 RPA1 KHDRBS1 LSM2 LRRC41 CASP2 DCBLD2 SRRM1 CCNH MIA2 RFXANK TRAPPC2B MRPL45 E4F1 MCCC2 F8 UBE2V1 MYL1 NSMF KAT6A RNF126 ZNF607 BAG1 POLR2M CSNK1G1 P4HB QPCTL ZNF250 AKR7A3 HILPDA PSTPIP2 ZNF287 PLEC ST6GALNAC6 DPP8 GDPD2 LEO1 PRRC2C ZNF514 PTRH1 API5 PTPN12 HM13 SLC52A2 GPLD1 PLOD1 SECTM1 ZNF621 BPHL BRD9 GMEB2 HINFP MTERF4 ATP9B TLN1 BTD SYCP2L TNN PROSER2 AKAP17A REP15 ARCN1 POLR2A HCN3 NLE1 TP53I11 HOOK3 HAUS5 RAB2B RNF103 RNF20 RNF31 EXOC1 PDS5A SH3BP2 ZNF620 CEP19 PPP4C TLL2 MAP3K11 KIF3B SENP1 PRKN SENP7 DIS3 TMX2 ZNF480 PAAF1 AFG1L PRCD TCAP ZNF91 SLC16A9 RWDD1 PTDSS2 MYCBPAP SULT1A1 CHID1 KLC1 ALDH9A1 KDSR LPIN2 AP3S2 WNT2B SZT2 NPIPB12 ATM NUDT21 LRIG3 CCT3 MT-ATP6 RTKN EXTL3 DPM1 MRPL28 THOC6 CSGALNACT2 ZBTB11 USP3 TNK2 MALRD1 TMEM221 DNAJC14 IPMK SYNC LONP1 MRPL47 ZNF557 CHD3 RTN4 OTUD6B FAM216A CMPK1 SUGCT TRIP4 ARHGEF6 SFI1 YEATS2 PATL2 NET1 EXO5 TPGS1 NPEPPS MLC1 EXOC2 KIF1C HLA-F TMEM126B RBPJL ACAP3 VAMP8 PLD2 RRP1B SELENON MRM3 NASP LUC7L3 THAP8 RSPH14 LRRFIP2 FITM2 TRIM26 BCL7C ZNF280B LUC7L2 TEX29 MFN2 THAP3 ANGPTL5 RXRG GNL2 GARIN1A CPOX HEATR5A CHCHD1 NCBP1 SMARCB1 STK32B TERF1 KYAT1 PRKACA IFNE CCDC82 LGALS9 HIVEP1 HYCC2 ELAC1 PPP1R8 EPHB3 IGHMBP2 RNF138 EIF2B5 RAB18 TLR1 CIC PWP1 TCEAL7 TCEAL4 INTS11 TMEFF1 NDFIP2 ICE1 STX11 AP1M1 JOSD1 DNAJA3 RMI2 ZNF570 BCORL1 UBE2Q1 TLK2 ZC3H18 PIM3 NEK1 PEX39 CCDC186 NDUFAF2 TTR LRATD1 POTEG SYNGAP1 ZNF737 SLC26A8 NDUFS6 ZNF75D PIGS SRFBP1 NOLC1 CRYGS ODF2L DNAJB11 ZNF626 ITPRID1 ATP6V1E1 VWA1 TMED4 ETFA CKS2 ZNF780A SCGN PRPF3 CHRM3 CCDC124 ARIH1 NOM1 TAPBPL ING5 HMGN5 RASA3 MOB1B AP3B1 NSRP1 DDX55 DNAJC2 GTF2F1 ISOC2 EBAG9 ADD3 APELA NAIP COL14A1 CNEP1R1 SYCE2 CTAGE9 PSMG4 L1TD1 C1orf141 BLZF1 DLK1 AXDND1 FAM228B DDX46 PIGF SPRY3 DAP3 MRPS18B TRNT1 SLC25A53 NFATC4 SLC22A14 ELAC2 NEK6 SLC25A19 DUS2 DEGS1 BTBD8 TOP3A ARPC4 SOX4 EIF3L ARL5B SP3 EXOSC10 SRP72 EIF4E TRAPPC5 CHRNA6 TAF1 APOM SH3BGRL SMARCD1 TIGD6 EMCN MAST3 AKR1E2 ZC3H12B HECW2 SLC52A1 CARF DCAKD PDE1A ZHX1 CCDC150 REXO1 MID1 NPM1 AP3M1 MID2 SMCR8 FKBP15 ZNF333 USPL1 TMEM269 ERVK3-1 GUCY2C KDM2A SLCO4A1 ZNF138 PIAS3 NSUN5 IER3 RRS1 TIMP3 POLD3 UBE3D DDI2 GTF2B BSDC1 ANAPC11 PHACTR4 ZC3H4 WTIP TMEM14B CCDC7 SH3PXD2B ATP6AP2 ZC3H13 CLPTM1 BMP1 MAP4 LTV1 TMEM120B IL6 HDAC2 VBP1 TUBGCP6 VPS35 CERS1 CALR3 LMOD2 HP1BP3 GFM1 PNLIPRP3 CHD2 PPP1R18 MED21 AADAT MRPL30 CR1 PFKFB1 AIFM1 TBL1XR1 C10orf95 MX2 HEXB ORMDL2 MRPS10 CSRNP2 PDGFRL NOL7 VSIG10L FJX1 TECR RAMACL RNASEH2A PARP11 FITM1 PTCD1 ARL6IP4 PARD6A EVA1B MS4A12 BBS10 IZUMO2 GARNL3 PCDH17 ARHGEF1 CCDC116 PPP1R11 ZC3H7A TAF12 UPK1A GDI2 MRRF TOPORS WASHC1 ISM2 CIZ1 GPR107 COXFA4L3 RBM39 FRRS1L MNMIP1 CBX2 DUSP1 MRM1 ADCY1 TPD52L2 PEMT AMOTL2 STAG3 MINAR1 DHX37 NMNAT2 NIPSNAP3A QPRT NEDD9 FXR1 ARPC2 GABRD ARID4A SEC24D PYM1 SOD1 PBXIP1 TH EFHD2 PRAP1 ZC3H12A TMEM18 VAC14 SLC39A1 MFSD8 ASCC1 ERCC4 TOMM40 ATF6 NOL9 RAB7B MEF2B ERICH2 HERC1 PDZRN4 DPM2 RBM25 HARS2 PNMA8A ACTMAP BRMS1L KMT2A CYP3A7 BHMT2 HSPBAP1 SECISBP2 AIDA STEAP1B CCT4 MAPK8 CLEC4C DHCR7 PLK2 TTLL13 ZNHIT6 ZSWIM4 PPIH XYLB NDOR1 UBE4A SBF2 ARMC1 PTGIS ZC3H3 UBE2G1 HEATR6 LMNB2 IGLON5 DENND6A PBRM1 NUPR1 MAP3K12 ZNF800 MYH13 NRIP2 DNAJC27 MRPL58 SLC35H1 CAMK1 AKR1C1 DCAF17 PATE1 LYAR ARF4 GPR63 DNAJC16 EXOSC9 TRIM39 ZGPAT TP53BP2 TBC1D19 ZNF730 SLC44A2
Column: 41593_2026_2432_MOESM2_ESM.xlsx-Supplementary_Table_9-Unnamed_21

Genes (275): BRIX1 PIPOX CACNA1G SPINK2 TRPC5OS CEMIP PRNP TSPAN11 PHOSPHO2 ZC3H10 CTSO BTN3A3 DHRS3 ITIH3 CDC16 MZT1 PLAGL2 LIFR RCHY1 TRO PLTP SLC2A10 TXNDC5 C8orf88 ELOC MYOF VPS37D PRSS35 ATOH8 ELANE CRBN TMTC1 NME6 CDH11 DCN HACL2 FAM25G LITAFD FOXA3 IGFN1 VTI1B FAM24B FAM135A TAS2R20 MOV10L1 PMVK FBXL3 ZFP28 DUSP2 DHFR AK5 FBN2 HIF3A CFH MLH3 ADAMTS10 SPON2 ISOC1 FGD6 CYP26B1 ZNF597 TRPM3 IRAK2 CEBPZOS FHL2 FRZB TGM7 MEPCE RANBP6 HBQ1 GPRIN2 CKM TMEM52B MESP2 SP7 ELOA SLC39A8 BLOC1S4 IL11RA MMP21 UBL4A PLAGL1 PTK2B FBN1 FAM20A PIGO CYP27B1 ASS1 FES SCO1 SLC35B3 GLIS3 ANKRD49 COASY CNIH1 SMIM30 QNG1 SEPSECS CSF1 ZC3HAV1L ANKRD28 TRIM61 SLC7A10 SNCG DNMT3L NXPH2 C5orf24 ZDHHC17 PYCARD SDCBP2 SIX5 SMAD3 CNPY4 IL34 ALYREF ACAD8 SIX2 NOMO2 ZMAT4 GPN3 ANG SHISA2 HPS6 C10orf88 INTS8 ARMCX3 DBNDD2 CDK6 PDPN ZBTB26 LRRN1 STEAP2 PPP1R1B SF3B3 ACOT12 SULF2 NOTCH2NLA SLC26A1 LIN28A SLC16A11 GABRE TRAF5 ATP13A2 RAI14 C7orf25 NECAP1 TXNDC16 IFT80 SIDT1 ZAP70 VPS26B FAT4 ALDH1A2 PDCD10 ALCAM PDZRN3 ALDH3B2 FMR1NB CATSPERQ COL17A1 KCNA4 LYSMD3 RBM4B TLL1 LASP1NB UROD CDHR5 RAB9A POU3F4 PCDHB3 TBX15 FUCA2 HEPACAM RAC3 ZFP36L2 CTC1 CITED2 UBE2L5 MMP19 RHD TSPEAR SPATC1L PCOLCE CCNA1 GPD2 ST6GALNAC1 RIPOR3 CCN2 PKDREJ SH2D5 MAN2A1 PRR27 SEMA3D GLI3 ABCA4 OR2Z1 ZBTB14 SYTL2 LMBRD2 PLN C1S AJUBA KLF8 SLC4A4 YPEL5 TMEM45A HPCAL4 ASPN ARMCX2 PAK5 RAB34 NEK8 COLEC12 NHSL2 EFL1 DNPEP GFPT2 CCDC89 SOX15 NSUN2 CPAMD8 DYNLT1 JUN GPANK1 SRPX STK11IP TPMT NDUFAF7 DCDC2 APH1A SI IGDCC4 UGT3A1 PRPF19 LRP1B KAT8 C22orf39 DDX31 CMBL FOXI2 SIAE KCNK2 ALAS2 TM2D3 PSMB2 MBOAT4 LAMTOR4 NPAS1 CBX8 EIF1AD MYH10 IRAK3 FZD2 HSD17B2 NDN THUMPD3 PCDHGB5 FRMD7 MRPL14 PTK7 C4orf36 SLC2A3 ANKRD46 OGN CNTN4 HSPB9 USP53 HPS1 MRPL17 COMMD9 ZNF446 MRPL50 ANO10 OXER1 IRGM
Column: 41593_2026_2432_MOESM2_ESM.xlsx-Supplementary_Table_9-Unnamed_22

Genes (138): TGFBI IRGQ ERLN ACP4 SPRED2 PRPH2 CDC34 SLC6A19 TLR8 THOC3 NRK CALHM6 SMYD1 MYLK4 MPG HS3ST3B1 WFDC11 NPPC CAMK2D ZKSCAN4 HSD17B13 CSRNP1 SF1 TEX46 CCL27 PGGT1B FAM163A ZBTB42 SIAH3 EBF1 PNLDC1 SPACA3 SAMD3 CLEC2B PNPLA3 DKK2 GALR3 KIAA1755 TINF2 FMC1 COL1A2 TAS2R5 CFAP97 LAMA1 DPP10 PPIL4 CGNL1 SLC25A14 FNDC5 SRPX2 GLI1 NIF3L1 NPIPA8 ZNF132 DONSON CFHR1 SLC1A2 YKT6 GNB3 TPBG C3orf70 FOXD2 PRKD3 MRPS18A TADA1 DHRS4 PID1 JMJD1C SH3BP5 PCDH19 CRISPLD2 REPS2 UNC13C TWIST2 DDX28 AKTIP FOXC2 RAP2A TVP23B FBXL14 PCDHGA6 CHMP4C IL12A NPPB CCL24 SRP9 GOT1L1 CDHR2 GTPBP8 CYP2W1 NUDT6 DDX60 BOLA1 PLAC8L1 ITGA9 GLS2 PTCH1 FZD1 DYNC1I1 BAG2 IFIT1 MMGT1 CREB3 POU5F1 PRRX2 EFNB3 SORD MR1 LRRC14 UQCC4 PXYLP1 MRAS TAF7L NKRF EGR3 YIPF2 PCDH11Y GPR3 MATN2 PLSCR3 PHF13 DPYS WT1 ZIM3 MRPL22 SLC25A11 SLC25A1 KCNE2 CCNC LIX1L LEPROT HRNR IGIP ADRA1B FOXD1 C6orf120 GORAB OR2A5
Column: 41593_2026_2432_MOESM2_ESM.xlsx-Supplementary_Table_9-Unnamed_23

Genes (293): SMDT1 PTGES2 AUP1 PLET1 C11orf71 FBXO8 SCRN2 FAM8A1 RHOXF1 MUC1 GYPA TIGD5 SCNN1D ELOF1 MRPL57 FGFRL1 DNASE1L3 AGPAT1 CD19 NXPH3 DTX3 KRT17 ARAF RHNO1 B4GALNT4 TIGD7 ZFYVE19 TMEM61 RFNG DIRAS3 VMA22 ELMO3 CCN5 TMEM256 FAM53C EID2 NUP37 PLIN1 PLPPR2 NELFCD ZNF835 PMPCA SBF1 ZNF687 PKD2L2 LCMT2 FAM50B C1orf210 VPS25 POU4F3 KLHL41 SIGLECL1 PET100 RDH16 DYNAP HYKK ABHD14B CNTF RECQL5 IHH MT4 OXLD1 EPHA1 FAM3A PIGH PCDHB14 PLD6 POLD4 TOP3B PRXL2B TBKBP1 C3orf18 PARP10 ANKRD53 CD33 DPYSL4 ZNF646 APRT DLX1 MYOM2 C10orf71 NKX6-3 ZNF784 LDHD NPFF TRIM7 GLI4 IFNGR1 PSENEN PIM1 SHC2 CLEC11A TPM2 CHRAC1 SPATA20 NME3 CRTAP HES4 DHRS1 DNAJB2 B4GALT7 LAMB2 C19orf81 CCL8 CFAP126 AP5M1 PTP4A3 COG8 IGFLR1 MOCS1 CPXM1 LCN6 PLPP6 TMEM132A PGGHG LCN12 GDF7 HSD17B10 ZNF853 INO80E HLA-DQA1 LMBR1L LIG3 ENKD1 TTC9B EIF1B GABRG2 LRATD2 EMX1 EPHB6 CLUH HECTD3 REPIN1 LTC4S MAZ TOMM6 CDC42BPG TCIRG1 ARMC5 DGAT1 ZBTB12 ARHGEF25 SRSF2 HSPB2 ACADVL FURIN CD2BP2 TSPAN6 E2F6 BRMS1 LECT2 SLC25A10 TMEM86B HMGN2 ULK3 RELL2 CEBPB MS4A8 NDUFV1 APOL4 NDUFAF8 HAGHL GUCY2D YIPF5 DR1 CCDC163 PIGQ HCST ZNF629 HPDL TCEAL1 ZFAND1 CAMP GDI1 F3 ADAP1 IRAK1 AMELX TOMM34 CTSW ZNF513 C6orf58 CEMP1 SRSF8 PARP3 NPY1R STBD1 ATP13A1 MMP11 HYLS1 JMJD4 TMEM185B KIAA2013 CASQ2 AMN IZUMO4 ANO9 CHMP7 EME2 BEST4 DPH2 ADRA2A INPP5E CHPF RLBP1 AQP5 SEPTIN8 C19orf33 TSR3 PROK2 ALKBH7 INF2 ZC2HC1B ABTB1 GAS1 CPSF1 KHDC3L MKKS RGL2 DUS1L DRP2 GLRX TMEM17 GBA1 HSD11B1L FBXW5 SLC39A13 ZNF503 NUDT14 SLC75A1 PSME2 CTSV GIPR PIGW STX1B SH3GLB2 GEMIN6 ANGPTL7 POU2AF2 FOXF1 NECAB3 ZBTB17 ENO2 SGSM3 BEX1 CORT VPS28 HYI CHRD C5orf52 FRS3 RTL8C ANO8 UCN CIART CBLN3 LENG8 EHF NCBP2 C17orf78 GHDC TBCC GZMH MMP9 YOD1 PRSS56 TEX30 UNC119 CRIP3 ZNF285 ENHO NUTM2E SHISA4 NT5DC2 NME4 ENGASE TSPYL1 FOXD3 NPY IFITM2 EML3 ATP6V0B SNRNP70 OR7A10 PLEKHJ1 IDH3G ARHGEF39 DYNLL2 SMIM10 CACFD1 INCA1 RIC8A LRRN3
Column: 41593_2026_2432_MOESM2_ESM.xlsx-Supplementary_Table_9-Unnamed_24

Genes (762): KNSTRN TMEM170B CCNB1IP1 F12 ZBTB20 GATAD1 MRPL11 SPATA2 PPP1R15B PPOX PDIK1L MRPS15 ACOT4 SLC30A7 MRPS34 CFAP20 ADGRF1 ERO1A IER5 NOXO1 YTHDF1 TTL TIMM21 ACD HLA-E EMC9 PEX19 ZNF595 VCF1 KRABD3 MED23 ADGRG5 AKR1C2 EIF3F PRKAB2 PUS3 FCGR2A ETNK1 KPNA3 ZFY CMSS1 DCTD MID1IP1 DSG2 PCDH9 MFF OSGEPL1 RAPGEF5 SERINC3 SLC15A2 TNFRSF21 TSPAN1 PRMT6 TIPE3 BBX TSEN34 LSM11 POGK ACRBP CTF1 BOD1 ZSCAN20 ARL8B GABRB2 ATP7B CHUK ZNF572 TMEM139 CD151 SESN3 PARD3B THOP1 DUS4L OR6A2 RPUSD4 TTLL5 PML ZNF230 STARD6 MICOS13 HMGB3 TNFSF8 IRF1 DERA PYCR1 PNPLA4 TPGS2 VMA12 RSRP1 MDC1 C6orf62 TMEM237 NDUFA12 ZNF664 SNRPA1 CITED4 IL1RAP SLC35A3 LSM4 ANKRD17 MTRF1L UAP1 HSPE1 YPEL3 CLCN3 CAPS ASB4 DGAT2L6 RBM43 NPAS3 NFIA CADPS2 EIF1AY ZNF184 PRRG4 FAM177B LMX1B ZNF837 EGLN3 ZCRB1 GNAQ NCOA7 TAGLN2 PMPCB CASP6 PLGLB1 SCGB3A1 TMED2 CYCS C15orf40 DDX47 WDR53 VAMP7 DDAH1 RRAD THUMPD2 CCNG1 CXXC4 TMT1A THOC1 STON2 CRLF1 TINAGL1 GPX7 TMBIM1 UNC119B HSD17B12 GIMAP7 SLC71A2 TMEM253 KCNAB1 GXYLT1 GOPC ZNF182 PPP1R2 JRKL CDADC1 PEA15 AGR2 C2CD4B ZNF662 PPM1H ANGEL2 PEG10 CCDC178 CEP15 TMEM150A RABGGTA MUSK NANOS1 SLC25A38 MISP3 EXT1 FBXL17 TNPO1 ANKRD62 PYURF MAF1 FRA10AC1 LACTB AGTRAP RGP1 IAH1 PSG6 CTNNB1 MED30 TMEM135 CENPV B4GALT4 LGALS3BP IMMP2L RIOK2 METTL17 SLC39A6 KCTD3 HMGCR SSR1 TTC6 CXCR4 B3GALT6 STK38L F11 GLYAT PRR3 COX10 NUDT3 USP15 ATP1A4 HERC6 ZNF189 ALG3 GAB1 SLC50A1 TAS2R4 CTAGE6 UTP3 MST1 MYOM3 GOT2 MRPS9 GNG8 TDRD9 FBXO30 FBXO24 NAALAD2 CLGN RALBP1 TSBP1 CDC40 GTF3C3 B3GALT2 SLC18A2 CFAP184 PCNX3 CCDC14 PAPOLG P3H1 RUNX1T1 SPRED1 APOD COXFA4 COL5A2 CYP7B1 MED6 QTRT2 TRPV5 OSR2 TMX1 NCOA2 TRIB3 RGMB NRSN2 ELP3 PGAP1 SIX4 FOXJ2 CISD3 SESN1 CD47 GNPAT PENK WASL RBM34 PIK3R4 EFNA5 NUP62CL TSPO KIF4B RTCA RBIS DCAF16 FAM149B1 CCDC117 DCAF6 ACE2 FASTKD2 TM9SF1 KLRF1 PCDHA8 CATSPER3 RNF19A MTX2 HELZ2 PNPLA1 EPM2AIP1 GABPA RNF133 GGPS1 MAML2 RSBN1 USP12 PPP1CB SERINC1 RETNLB KBTBD3 ZNF581 VMO1 LAMTOR1 DDX49 PPAT TRAPPC2L CHCHD7 CNP FAH RGS18 PPP1R3C CSNK2A2 TUB SAG SLCO6A1 TTC16 MEF2A RNF14 MDP1 ZNF674 KLF16 VPS26C SERPINB6 VAMP5 PSAT1 DHRS13 DOLPP1 SNRPF SLC22A5 PRSS16 APOBEC3D TSPAN7 PHLDA3 RCN2 MPZL3 TUBE1 ZNF644 NADK2 TBC1D23 ABHD4 GFRAL TCEANC2 MIMS1 CNOT11 CDC42EP3 SEC61G TNFSF15 MAT2B TGFBR3L GSTCD CGB7 EIF4A2 CMTR2 SKIC2 WEE2 NCOA4 EEF1AKMT4 MIER3 SELENOH ATAD1 CFAP68 GGCX SUPT7L EXOC4 XPNPEP3 NAMPT CMTM1 DNAL4 ROGDI SLC66A1 PEX11B FXR2 GABRA5 MXI1 DDIAS PARG CLEC14A SOCS3 ABCF2 TMEM140 NBPF20 ANO4 INSRR GAREM2 SNX2 USP45 PSMG3 WDR5B ZBTB24 KRABD4 C9orf152 C19orf25 MED20 RASSF9 PEX5 ZNF691 HIGD2A AHSA1 PCID2 PPP1CC RWDD3 SMIM10L2B ZNF660 KLF11 L3HYPDH FNDC3B SRXN1 ST7 MANF SLC27A6 SPTA1 SLC26A2 TRPS1 ANKRA2 MRPL43 TIAL1 C10orf62 JUNB COMMD4 FAM171B PIP5KL1 SLC9A6 GSTK1 STN1 DHX36 TDP2 HDDC3 KLHL42 TMEM250 TBK1 MBD1 C21orf91 NDUFB5 MTF1 DPM3 LEMD3 SLC14A1 ZNF493 PPP1R17 POGLUT2 PAQR8 USE1 MAPK1IP1L B4GALT6 POU3F2 DPPA4 IARS2 YIPF1 SERGEF ARMC8 LRRC46 TBPL2 MSRB2 ARL6 TYW5 ARL9 KCNA2 TRAF4 BTBD3 PGM1 LYNX1 ZNF22 CPNE3 CTDSP2 GCC1 BAG6 GAL3ST3 GFER SLC25A36 POLR2J BORCS7 CEP68 TMSB15B DDX3X MRPS6 PTRH2 DORIP1 MTMR9 PPIP5K2 REL MMP16 FBXO38 RIOX2 PLCD3 SERPINA5 ZNF502 SPATA31H1 MAGOHB C15orf61 DMAC2L MX1 PSMD2 LRCH1 ATP6V1B2 RNGTT ADAMTS1 UTP25 TRAPPC8 GON7 C2CD2L UNC50 KLF3 ATP5F1C CLEC20A TES BST1 WDR12 MPHOSPH6 CACUL1 SPTSSA TENT5C SNCAIP NPW PRDM5 MATN1 MRFAP1L1 LZTS3 CD164 ZNF165 NFKB1 BICRA ACSM1 TTPAL UBA5 TNFSF10 LRFN1 RBBP9 SLC30A8 GPT THAP9 C1QTNF12 CRYBG1 RHOU ACTR3 YBX2 MCEE RNF144B SH3RF1 CAPN14 MRPS35 ATP5PB TMTC3 LRRC59 SF3B4 HCAR1 MRO AKR1C3 HBEGF TMEM248 TYSND1 CLCC1 TUBA4B AKAP7 PTPN20 DVL2 RPIA DTWD1 SNX19 IMP4 SRSF6 ZKSCAN8 PROB1 CDK5R1 TRAPPC13 COX14 NKIRAS2 FANCG PPP3R1 CNDP2 ZNF593 SGTB STKLD1 GABRA4 ITGB1BP2 AFG2B HES1 NDFIP1 CCNK SNAPIN SLC10A1 ABCC2 PLD4 GIPC2 PRND NANP SPDYE16 UBR7 ZNF773 ZFAND6 STAMBPL1 FANCF HMGN1 ADIG DDX5 CCDC91 GTF3A ABHD15 PSMA3 TRMT6 ZNF74 GFM2 C5orf63 CHIC2 PRPS1 ASB16 SMNDC1 CHURC1 NEGR1 BRD3OS NFIL3 MUC2 GPS1 MPPED2 STXBP3 MINPP1 CYREN SOCS4 MSX1 SNTA1 LMO4 TRMT10C ZXDA PRKCG MFN1 TSC22D2 C1R SYNJ1 FAM3C ASXL3 HFE ZCCHC4 SPRY1 DHX9 SUPV3L1 BTG1 IFIT2 RNF141 ZNF260 SMCO2 ZMAT3 TUBB4A GRINA CIDEB XRCC5 CCP110 MAP3K8 ENPP1 HNF4G SPATA7 KRT10 CEPT1 TMIGD3 SLC2A8 ITM2A CERKL MEX3B DCLRE1A GPD1 STK17B MSANTD3 RPP14 FGF17 GFRA1 ZFP91 TP53INP1 PCMTD1 TBC1D22B SLC14A2 ABCB6 GRID2 EDA2R FZD6 TMEM192 NEUROD2 TRIM52 AK2 ZNF577 FAABTP CYP2R1 NOL12 VMA21 IGFBP6 PPIF RECK GPR33 RING1 ONECUT2 TMEM218 RAB33B SYCE1L SETBP1 KRT7 CUL4B TMEM167B ZDHHC2 SLC16A13 PIAS2 ZNF517 PLCXD2 QTMAN ITM2B IRF7 EXT2 HAPSTR1 HSPA2 GABRA1 CETP SMYD5 PROCA1 SLC25A39 PIK3C3 LRWD1 CLDN22 RASA2 ZBED5 PGP SOX8 TRIP6 AMY2A APOC2 JKAMP PSME3 ZNF678 CYC1 CLDN7 CRIP1 P4HA2 ZBTB22 TANK PIP4P1 C2CD5 C1GALT1 ZNF311 LMO3 CEP44 POLG MAGED2 FAM76B DDX39B HERPUD1 EDEM1 SMG7 ERG28 ETFBKMT MFGE8 DNAJB4 LAMP3 LEAP2 RAB9B TNFSF4 CLEC10A NPFFR2 DCK ENPP2 NEK2 IL11 DENND11 FGFBP3 LRFN4 RDH10 FOXL1 EOGT BANF1 TM9SF3 ANKRD54 CHORDC1 TMEM240
Column: 41593_2026_2432_MOESM2_ESM.xlsx-Supplementary_Table_9-Unnamed_25

Genes (358): UBE3B APBA2 WSB1 GRIN2D PIGN CPSF6 PEX12 KL RSPO4 LYRM7 GTF2H5 PPP1R12B COCH OTOR ITGA10 ADA MANBAL ZIC5 SLC23A1 SYF2 HDAC11 B3GNT3 CTAGE4 LKAAEAR1 CRTC2 NCALD RERGL ADPRM AMD1 NECTIN3 ZNF804B NBEA GABRB1 RBMS1 CPED1 POSTN DNAJA2 GSN GLRA3 LRRC28 ZCCHC24 SAMD4A TMPRSS2 WNT11 SH3D19 COL2A1 AK4 PIK3R1 BOK ANAPC4 ADIPOR2 SYNJ2BP PTN PRKAG2 ANKS6 MATN3 DPH3 COTL1 PTPN23 SMS PCDH18 TNS2 SORCS3 NID2 EYA2 CPM MLLT3 RBFOX2 FRMD6 PRR5 COMMD5 KCNK17 IFI44 SNN FBLN2 FBLN5 CSTF2 GPM6B TPM1 BEGAIN DOK5 ALPK2 ATP1A2 FUT8 TAOK3 GMDS ETNK2 PAQR3 ST6GALNAC3 SPATS2L ADH6 GPR37 CPSF4L PLPP1 GALNT7 TJP1 ANKS4B CRLS1 SLC17A3 USP46 DSE YTHDC2 RAB29 COL11A1 COL9A2 MALT1 LRRC70 TSHZ2 HPS3 KPNA7 SERINC5 HMGXB3 ROR2 TNFRSF19 DLG5 FAM114A2 DALRD3 PALD1 RMP64 NOVA1 SYTL5 PADI6 CLDN34 COX6C RFTN2 CBLB GRIA4 MRC2 SEMA6A NBPF1 CRYM RBP1 SMOX SERTAD4 GRAMD1A NID1 ZNF608 FGFR2 SPARCL1 ARSG NOTUM HLTF GPR162 ZP2 GRIA3 WDR86 ZNF564 CDYL SCUBE2 KLF15 EDC3 SLC35A1 ZSWIM5 EGFR ABHD14A PCDH11X PPP3CA PCCA ZIC2 CRYBG3 GALNT10 TOM1L2 MEGF6 BKGD RHOV ASPNAT PLXNA2 TMEM181 DAP SLC48A1 RANBP3L ELOVL2 THAP1 NXF3 ZFHX3 PLOD2 SYNPO2L NETO2 ZNF181 ADAMTS20 CNKSR3 SLC7A3 SLC1A3 HLF BOLA2 DERL2 CLMP APCDD1 GPAM KIAA0513 THRA NUP54 CHODL LAPTM4A FAP FAM110B CYP24A1 SURF4 NUP160 KIFAP3 CTHRC1 DDR2 GMPR RPP30 HLA-DPB1 PRRX1 RBM45 ARHGAP6 LRP1 TMTC4 OPRD1 LANCL3 SLCO2A1 ZNF362 COLGALT2 CHL1 LEF1 PSD3 ZNF529 B3GALT4 TRIM62 CLYBL CDK14 OR5P2 PDGFRA FUT5 CREB3L1 PLCD1 CHRNA7 H6PD CALCRL PDE12 SLC1A4 CHAC1 ARL1 SMURF1 B3GNT9 GDAP2 KLF7 TMEM184C ETV1 IRX5 LPAR1 KCTD15 MXRA5 ARHGAP12 MRPS27 NGFR DUSP9 EED LHFPL6 RORA MRPL2 AZIN2 FAM131A SLC17A2 SMAD2 WNT5A OPTN ZNF430 SNCA DCLK2 CSPG5 AXIN2 SERPING1 NR3C1 NTN3 GTPBP3 PHKB FERMT1 NRP1 ART3 HIVEP2 CLRN3 LYSMD4 PABPC5 PLEKHH2 SMARCD2 TMEM132C MLEC ZBTB25 NKD1 MFAP3L SUB1 NKAIN2 ALDH1A1 TF CCSER2 RPF1 TEF GNB4 P2RY1 TMEM214 HK2 EMC2 SCARB1 NDUFB9 GPN1 C1QTNF7 LEFTY1 KANK4 VCX3A ZNF18 XK KCNT2 GYG1 SLCO1C1 PDE4D ATIC ACCS LRIG1 PCDHB2 CRISPLD1 CLCN2 C17orf75 PMAIP1 MRM2 BEST3 KLHL13 ADGRA2 GAL3ST4 GRIP1 FGF16 AKIRIN2 OXTR MERTK FBXO31 ARNT2 RNF43 PRKCA ACP1 PDCD2 ADAMTS9 UROS VWC2 PCDHGB2 ZNF484 ASB12 COL9A1 SLC38A7 HPR FSBP NMB SLC41A1 XPO4 SLC4A11 MBNL3 MRPS14 WFDC1 ACSF2 MRTO4 TCF12 PPM1K IRS1 AIFM2 TBX18 ZNF470 NEO1
Column: 41593_2026_2432_MOESM2_ESM.xlsx-Supplementary_Table_9-Unnamed_26

Genes (509): PPP1R13L BSPRY CDON DYRK1A RAB3GAP1 WASHC3 LTBP2 CRY1 GAR1 CYFIP1 NECAB2 AHCYL1 SLC22A3 FRRS1 ATP1B2 FAIM COBLL1 IQCJ RGMA ACTN2 SKAP1 KRTCAP3 PDCD4 LAMA5 ACOX2 ADRA2B ATP5PF IRF2 ABHD3 IQGAP1 TMT1B NUP42 P3H2 WDR7 L3MBTL3 GRHL2 NEURL1 LNPEP PPM1A ACSM6 NTN5 SFT2D2 GPRC5D DDO SGSM1 ETV7 PTK2 SRGAP2B SFXN5 KDM4C ACOT2 SIRT4 LPIN3 GLCE MOCOS ICOS PDHX BTBD1 NPAS2 ANXA9 ATXN1L SLC16A10 CACNA2D1 IGF2BP1 GK SV2C XDH CLCNKA ACOT11 ACTR3C NR2E3 OGDH DACH1 SH3BGRL2 NCK2 MEIS1 GCM2 PGM5 TGFBR1 RPE UBQLNL TBX3 TRPM5 ARL6IP5 PGAM1 PLEKHA7 ANK3 NRN1L TEX2 KLHL3 C22orf42 CAPN7 WWP2 MYEF2 RBM38 NT5DC1 UBA3 CBX7 PTPRZ1 NFE2L3 TJP3 UBQLN3 UFM1 HACD1 INSL3 TENM1 CDKN1A ANKRD29 ATP1B1 TRAF3IP2 CHRDL1 TRMT11 KHDC1L TRERF1 KCNN2 RNF207 OR51B2 PRR7 USP9Y SYN2 CTXN3 LARGE2 TCIM PSPC1 GABRA2 TSLIG3B NUDT9 ARHGEF19 RPH3AL LRRC8D NTMT1 CCNT2 WDFY2 PDLIM5 ERMP1 GPHA2 FBXL7 ECHDC3 PWWP3B SPINT1 KALRN ATP2C1 FECH HDDC2 PFKFB3 FOXP4 MAB21L4 CROCC2 DMAC2 SMYD2 ZNF304 UBE2E1 FUNDC1 AQP3 RANBP9 PPP1R21 COPS5 MMUT ARMCX5-GPRASP2 DGKQ LYPD6B KIRREL3 POLR2B SOD3 ADAM9 ANKMY2 IKZF2 CSRP2 STX4 SCMH1 GATA2 CD46 GNG5 TMEM45B IFT43 TRIM44 MED25 WFIKKN1 DTNA RAB23 EIF5A2 TACR3 INTS6 MAPK13 CNTNAP3 CCNJL ARFGEF2 KDF1 ATP1A1 PDGFC LMX1A SRGAP2C DLG1 SSBP2 PLAA LCA5 HSPA4L RSPO3 ADGRG1 C1QTNF1 SLC46A3 C5orf58 DYNC1LI1 EPS8L1 BMPR1B DPP4 CHM ADNP2 LRRN2 ITGA2 CITED1 TLE4 CRTC3 SIK3 SLC10A7 STAC REEP3 APOO CDC73 ATP13A4 PANK1 PLA2G12A SAC3D1 G3BP2 ELF1 PPIC HLA-DPA1 RNF146 CCDC59 CFLAR RALYL PTPRG ACSS2 ARHGEF38 EPOR CA12 ASB1 RARRES2 EDN3 ING2 LHX1 CYYR1 LMTK3 BSND KLHL31 SAMD5 GATA6 DLGAP2 RASAL1 SNURF ATF7IP MIB1 DEFB123 NR1D1 ETFRF1 NAALADL2 CCDC187 NBPF26 STAM FOCAD PSMA6 ZSWIM6 TENM2 IFIH1 HPN MRGPRE KCNQ1 ANKRD13A BTN2A2 PLEKHB1 USP9X WLS SSBP3 TFCP2L1 CENPW ARHGEF16 SIGLEC11 ACACB ACSL1 DIO2 CSDE1 MTNR1B FBXW11 CA8 LDLRAD3 PTCH2 SYT13 TPD52 KDM5D CCN6 MS4A14 VWDE ZBTB40 TENT2 SGMS1 DRC11 TNFRSF12A NR1D2 SLC12A2 AMHR2 COPS7B ZNRF2 OTULIN TRANK1 PRDM2 GPR157 SCGB1A1 MAPK4 CHMP2A DTX1 PXK PRMT5 UBE2U GARIN5A MTCH1 SLC22A17 GDE1 UPK3A CAMSAP2 SAMD12 DSP MAOB STT3B ARHGAP8 MME MARVELD3 FYCO1 INSYN2B INAVA HMX2 TMEM106B BUB3 BTBD10 MGAT5 SEPTIN9 FANCL ANKRD45 KIF12 HSF2 CPLANE2 PLAT SLIT3 GALNT11 STIM1 PSD4 MTMR2 HSPB7 HAMP TCAF2 DNAJC12 ZSCAN31 MCHR1 STAP2 ENTREP2 DHX15 NFRKB PPM1J ENTPD6 UCP1 TBCA TRIM72 DCLK1 KLK3 DNAJC25 ZNF827 GOLGA8R SEC24B GGCT TBC1D4 IL22RA1 POPDC2 VN1R1 ZHX2 RAB4A TSC22D1 TAP1 DMRTC1 EMID1 KCNE1 PDP2 ALDOA TMCC3 OCRL FRMD5 SESTD1 SYDE2 PITPNC1 OR51E1 RICTOR PPP1R9A IQGAP2 JADE1 HERC3 TMEM125 FOXP1 KLF17 ELMOD2 CNOT6L STX17 ELL2 MAP3K20 ADRA2C GCA PLA2R1 TTC22 CACNB2 AAGAB LHFPL7 DNASE1 UBE2L6 BAIAP2L1 STXBP5 ELF3 PTPN1 DOK7 SMIM28 ZNF736 ATP2B1 SRSF1 MED13L PAX8 CSNK2A1 HSD17B4 TGFBR2 OCA2 ZMYM2 COX17 CDK18 CLDN8 CACNA1F NHSL3 ARFGEF3 ITGB5 GOLT1B GCNT3 PTGR2 ATP2C2 FHOD3 NR3C2 SHROOM3 UBE2E2 ABCC5 FDX1 MMP24OS UTY ANO5 TXNRD3 BCAM RALGPS1 RCAN1 APP RUBCNL FBXW7 CYFIP2 MED4 TSSK3 WNK2 NOS1AP TUSC3 ESRP1 PARP9 CD9 IQCJ-SCHIP1 MGST3 ACSL4 MAP2K4 SCYL3 FAM13A FAM107A TIAM2 CLIP4 ESRRB HDHD3 EBP ADCY7 LRRC1 WDR82 FYB2 MCTP2 CTNND1 SYT17 CCBE1 PATJ SERPINA3 ZNF618 NDUFS7 ANXA2 USP6NL EHD3 SUPT20H EPB41L3 LCNL1 PHGDH HSPB6 MAP3K21 CYP2J2 INPP5A MROH7 LRPAP1 HMX3 DRD2 TMEM116 ZBTB38 REPS1 NOXA1 SNX16 ENPP5 ADRB2 ST14
Column: 41593_2026_2432_MOESM2_ESM.xlsx-Supplementary_Table_9-Unnamed_27

Paper: PMC13724278 (part 11 of 12)
